Source: Rummagene, which extracts columns of genes from supplementary tables. Genes are given as human symbols even where the study used another organism, and not in the table's order.

Genes (9): CD34, CD44, CDH5, ITGAV, KDR, MCAM, NCAM1, NGFR, PROM1
Column: scd.2015.0344.nxml-Table-A
Caption: of the antigens mostly applied for perspective isolation of MSCs was expressed in Pop#8 (**Table 3A**)  Pop#8 ImmunophenotypeAntigenCD11bCD11cCD13CD14CD15CD16CD33CD36CD38CD45CD64CD80CD86CD115HLA-DR

Genes (11): ANPEP, CD14, CD33, CD36, CD38, CD80, CD86, CSF1R, FCGR1A, FUT4, PTPRC
Column: scd.2015.0344.nxml-Table-Unnamed_2
Caption: of the antigens mostly applied for perspective isolation of MSCs was expressed in Pop#8 (**Table 3A**)  Pop#8 ImmunophenotypeAntigenCD11bCD11cCD13CD14CD15CD16CD33CD36CD38CD45CD64CD80CD86CD115HLA-DR

Paper: PMC4854213
